Paper: PMC3519484
Source: Rummagene, which extracts columns of genes from supplementary tables. Genes are given as human symbols even where the study used another organism, and not in the table's order.

Column: pone.0051136.s005.doc-0-Gene_Symbol
Caption: cluster analysis of the genes shared between at least 10 datasets contained 365 genes (**Table S2**)  List of 365 genes significantly regulated in at least 10 GES datasets.(DOC)  Click here for additional data file
Genes (365): ABCA1, ABCA12, ABCC3, ABLIM1, ACTA2, ADAM12, ADM, ADRB2, AGR2, AK4, AKAP12, AKR1C1, AKR1C2, AKR1C3, ALDH1A3, ANGPTL4, ANK3, ANXA6, AOPEP, APOBEC3B, AREG, ARHGAP26, ARID5B, BAMBI, BDKRB2, BGN, BIK, BIN1, BIRC3, C1R, CA2, CALD1, CASP1, CBR3, CCL20, CCN2, CCND2, CCNE2, CD24, CD44, CDC50B, CDH1, CDH11, CDH2, CDH3, CDK14, CDKN2C, CDS1, CHST2, CITED2, CNTN1, COBLL1, COL1A1, COL3A1, COL4A1, COL5A1, COL6A1, COL6A3, CPM, CRABP2, CREB3L1, CST6, CTH, CTSV, CXADR, CXCL1, CXCL16, CXCL2, CXCL8, CYP1B1, CYP4F11, DAB2, DAPK1, DCN, DDR1, DEPP1, DHRS2, DLC1, DNAJB4, DPYD, DPYSL3, DSC2, DSG3, DUSP1, DUSP10, DUSP6, ELF3, ELL2, EML1, EMP3, ENAH, ENPP1, ENPP2, EPCAM, EPHA1, EPHA4, EPHB2, EPHX1, EREG, ETV1, EXPH5, F2R, F3, FADS1, FAM169A, FBLN1, FBLN5, FBN1, FERMT1, FGF2, FGFBP1, FGFR1, FGFR2, FGFR3, FILIP1L, FLOT1, FLRT2, FN1, FRMD4A, FST, FSTL1, FXYD3, FZD7, GADD45B, GALNT10, GCLC, GEM, GJB3, GLIPR1, GLRX, GLS, GNAL, GPX3, GULP1, HAS2, HBEGF, HDAC9, HMGA2, HMOX1, HPGD, HS3ST1, HS3ST3A1, HSD17B2, HTRA1, ID2, IFI30, IFI44, IFI44L, IFI6, IFIT1, IFITM1, IGFBP2, IGFBP3, IGFBP4, IGFBP5, IGFBP7, IL18, IL1A, IL1B, IL1R1, IL1R2, IL1RAP, IL1RN, IL32, IL4R, IL7R, INHBA, INPP4B, INSIG1, IQGAP2, ITGA2, ITGB4, ITGB5, JAG2, JUP, KCNJ15, KCNK1, KLK10, KLK7, KRT15, KRT16, KRT17, KRT18, KRT6A, KRT81, LAD1, LAMA3, LAMA4, LAMB3, LAMC2, LCN2, LIMK2, LOX, LRP8, LSR, LSS, LTBP1, LTBP2, LUM, MAF, MALL, MAN1A1, MAP1B, MAP7, MARCKS, MBP, MFAP2, MGLL, MICAL2, MME, MMP1, MMP19, MMP2, MMP9, MN1, MPZL2, MST1R, MTSS1, MTUS1, MYL9, MYLK, MYO10, NAP1L3, NAV3, NCF2, NDRG1, NEBL, NEDD9, NFE2L3, NID2, NMU, NR2F1, NRCAM, NREP, NRG1, NRP1, NT5E, OAS1, OCLN, OLFML2A, OSR2, OVOL2, PAPSS2, PCDH7, PDE4DIP, PDGFRL, PEG10, PI3, PKP2, PKP3, PLA2G4A, PLAAT3, PLAT, PLAU, PLAUR, PLCB4, PLPP3, PLS1, PLXNB1, PMP22, POLR3G, POSTN, PPARG, PPL, PRKCA, PRRG4, PRSS23, PRSS8, PRUNE2, PTGER2, PTGER4, PTGES, PTGFR, PTHLH, PTX3, RAPGEF5, RASSF6, RCBTB2, RECK, RGL1, RGS4, RHOBTB3, RHOD, ROR1, S100A2, S100A8, S100A9, S100P, SCNN1A, SEL1L3, SEMA3A, SEMA5A, SERPINA1, SERPINA3, SERPINB1, SERPINB2, SERPINB7, SERPINE1, SERPINE2, SFN, SFRP1, SIRPA, SLC22A4, SLC27A2, SLC39A8, SLC4A7, SLC6A15, SLC7A5, SLPI, SMAD3, SMPDL3B, SOCS2, SORL1, SPARC, SPINT1, SPOCK1, SPRR1A, SPRY1, SRCAP, SRGN, SRPX2, ST14, ST6GALNAC2, STARD13, STC1, SULF1, SYK, SYNE1, SYT11, SYTL2, TAGLN, TBX3, TCF4, TFPI, TFPI2, TGFA, TGFBR3, TGM2, THBS1, TIMP2, TLR3, TM4SF1, TMEM158, TMT1A, TNC, TNFAIP3, TNFAIP6, TP63, TPD52L1, TPM1, TPM2, TRIM29, TSPAN1, TUBA1A, TXNIP, VCAN, VEGFA, VGLL1, VIM, VSNL1, WNT5A, XYLT1, ZEB1, ZHX2, ZNF165
